Source: Rummagene, which extracts columns of genes from supplementary tables. Genes are given as human symbols even where the study used another organism, and not in the table's order.

Genes (287): TP53BP1, CAMKK2, EIF5AL1, SRP54, NBEA, GSG1L, WDR88, NNAT, GNPNAT1, COMMD3, SORCS3, MAP3K9, SIM2, UBOX5, SSBP4, CMAS, NPTN, DOC2B, ACY3, TVP23A, IGLON5, DNAJA4, ATXN7L3, TRMT6, GINS3, SIK2, CHTF8, TMEM59L, HSP90B1, CASK, TEKT5, ZNF626, CYB561, YJEFN3, GINS1, L3MBTL1, GLT1D1, ABHD8, FAM24B, ZNF335, NRBF2, SLITRK1, TBC1D8B, BAIAP2, DHRS11, PTCHD1, COX10, ARG2, VPS26B, FLOT2, SHFL, KSR2, PKD1, RNF34, ACVR1B, COX11, TAMALIN, TRPC6, ZNF878, SIN3B, GDI1, EVL, CTXN2, FBXO27, GID8, NANP, FOXRED2, MEIOB, PGAM5, INPP5A, SULT4A1, AFF2, LTBP4, GNG7, NTRK3, WNT3, TMUB2, MAP2K5, CBARP, RBFA, CHRM1, COL2A1, KLK10, MBTPS1, CABP1, RACGAP1, TAL2, ZNF33A, TRIB3, HSD11B1L, NOL4, TIMM8A, GNA11, CES3, N4BP1, BTBD2, HS6ST3, ZSCAN22, LRP3, NOP56, PORCN, GARIN5A, EFNB3, DENND5B, KITLG, SDR9C7, TIMP2, MOCOS, SPATS2, TTLL1, SLC25A42, DOC2A, SLC35D4, BECN1, SLC5A3, CHORDC1, CBLN2, PRR19, CDK17, MAGEH1, ZNF689, GABPB1, NDRG4, BEX5, GLT8D2, CEP170B, ESRP2, MAGIX, DNAAF9, CCNF, SEC23B, MFSD12, NPIPA5, SLC7A6, GPR137C, TTPAL, IQSEC3, RAB40C, JKAMP, DUT, TTC39C, CARMIL2, DOK6, ZFP92, IFFO1, POU6F1, DDX25, SORL1, ARF3, GALNT18, RSPO4, RFPL2, QTGAL, PTMS, MAP2K1, NRIP1, THAP10, IPO5, EIF2S3B, PPM1F, KCNG2, CYP1A1, SPIN2B, XKR7, PDCD11, XPNPEP1, MFSD11, GCAT, CSNK2A3, KCNE2, USP31, WIPF2, TBCD, SLC6A15, ZNF653, EPS15L1, GLE1, TMED3, REPS2, SLC22A17, ADAMTS8, TFE3, PIGQ, NIP7, PPME1, LARGE1, SCN4B, CCDC47, CHAC1, ELFN2, BRSK2, FOSB, SCO1, ATP7B, GPR68, AKAP10, ZNF845, DAGLA, PGBDF, SESN3, MMP15, MPP3, RPTOR, RNF41, LIN7A, STAC2, ICAM5, PANX1, TNPO2, CHIC1, ZC3H12B, KCTD14, NPIPA9, ARK2C, KCNH6, OPRL1, CDYL2, STX1B, METTL22, LRRC20, MAPK8IP1, IQSEC2, DMWD, CIC, RNASEH2B, RAD23A, ANKRD52, CACNA1G, PSTK, KBTBD6, SRRM4, STAM, GABRB3, HSP90AA1, SORD, YPEL4, NDRG3, ACTN1, PDPK1, VAMP2, PHKB, PDHX, ZNF610, RAC3, TLCD3B, MAPK1, PLPPR2, TMEM255A, ADRA1D, TMEM143, ABRAXAS2, SLITRK4, BOLA2, CPT1C, GSE1, PRPF19, P2RX5, TSPOAP1, NEURL4, KIAA0513, SYCE1, CDIP1, UBQLN2, ARK2N, KCNMA1, LRRC55, SLC35G1, TOX3, DNASE1L1, DENND6B, NOB1, CRABP1, ASXL3, BIRC2, TACC2, ABCA3, HOMER3, MTUS2, CCDC120, CNMD, KLHL13, KCNJ14, UBE2Z, MARK4, PPP1R13B, TM6SF1, MRM3
Column: elife-70779-fig8-data2.xlsx-Raw_enrichment_results-Unnamed_572
Caption: of the adjusted p-value of each term. See also Figure 8—source data 1 and **Figure 8—source data 2**  Enrichment results of the genes in the consensus module (colored ‘turquoise’)

Genes (284): ZGLP1, RFC5, USP25, KCNH3, ELAVL3, MPP2, ZNF280B, TK1, CYP2C8, DHPS, CHD3, CCNF, ZSCAN2, APAF1, ST8SIA1, MRM1, CPLX3, RIMBP2, FASN, TNK1, ANKLE2, HS3ST3B1, CACNB2, PDGFD, ERC1, DCT, ZNF66, DEGS2, FHOD3, CMIP, RMC1, SLC35E1, TDRD9, LRFN1, PBX4, CA10, ICAM5, ZNF668, CIT, CAMKK1, KCNH6, XKR7, PFAS, PVALEF, TPX2, DGKZ, GCAT, CSNK2A3, ZNF615, HLCS, CD226, SYNGR3, GPR83, FASTKD5, UBL4A, P4HA3, CDON, AP1G2, CFAP119, SYNGR4, GLT8D2, TERF2, CALHM1, UBASH3B, IGLON5, CFAP20, TMEM74B, OXGR1, CBLN1, NEXMIF, RAB40C, PIANP, ASIC1, ALG11, GALNT16, GOT2, C10orf88, ATXN7L3, ATRN, RNF34, INTS6, ARK2C, INSM2, CS, GPR162, PNMA8A, NR2E3, ATP2B3, RPRML, AP2A1, PTPRA, LONP2, MOB2, ZNF839, TMEM132A, RTN2, ADPRM, EFNA2, EXOSC6, GABRA5, CCDC184, KBTBD7, ERCC2, ALG8, MGRN1, NOL4, PPFIA2, TRAF3, OPCML, CCDC120, MYADM, UTP4, GPI, AKAIN1, SLC39A6, COPS2, MLLT1, CHP1, ANKRD52, MMP21, PPP6R2, GAL, PARP6, WNK3, RMI2, TSPAN19, THYN1, ZNF584, WDR44, RTN3, ARMCX3, CHAF1B, CLP1, MINAR1, ZNF528, CSNK2A1, INO80C, DUT, CDC6, ST8SIA5, ZNF33B, SORCS1, VSTM5, NHS, RTN1, SPTAN1, ASPDH, RAD23B, CHRNA5, MAGED2, RHEBL1, CHST15, FIGNL2, CCDC47, SMPD3, DMXL2, EARS2, POLR3A, SPOCK2, PCDH8, AHNAK2, CFAP61, MESP1, SULT1A4, EID3, QTGAL, SPIN3, BMP4, CCDC88C, MAPK3, RHBDL1, TSC22D3, TEDC2, LMTK3, ATOH7, CRK, SLC9A5, CRABP1, RGS9, ZWILCH, RUNDC3A, DUOX2, HLF, SCRT2, GNAO1, GSE1, PHOSPHO1, TP53AIP1, FDXACB1, PPM1E, MATK, C2CD4C, DDA1, PTF1A, PRNP, BLCAP, AFF2, TMEM186, PARD6A, VSTM2L, RGS6, CDK16, GPRASP1, DNMT3B, EBP, TOX2, ZNF563, TM9SF2, CEP126, NALF2, TVP23A, GGNBP2, RASD2, PNPLA3, KNDC1, RAB26, DHRS13, DYNLT3, USP47, GNPNAT1, FEN1, GDI1, CD276, DIRAS1, AP3D1, RTN4RL2, TMEM145, TMX4, CABYR, CELF5, PRH1, SCN2B, TAMALIN, SIM2, SBK1, RIC8A, NUDT4, NAB2, ATP1A3, SUGP2, CANT1, BICD1, NR4A1, KDM2B, SFTPA2, SERINC3, TTLL12, PLA2G15, MAP1A, WDR24, ARHGEF9, LIAT1, ADAD2, OCEL1, SLC66A2, KLHL26, SYP, UBL3, SPPL3, ZNF48, XIAP, FBXO31, ACTN1, BAIAP2, USP22, GALR1, BORCS8, SKOR1, RTBDN, CDH22, ABCC1, ELL, GALR3, IER2, SMNDC1, MAB21L1, TMPRSS6, ZG16B, FBXL20, NBR1, KCNQ2, HSFX1, PLEKHA1, FJX1
Column: elife-70779-fig8-data2.xlsx-Raw_enrichment_results-Unnamed_573
Caption: of the adjusted p-value of each term. See also Figure 8—source data 1 and **Figure 8—source data 2**  Enrichment results of the genes in the consensus module (colored ‘turquoise’)

Genes (283): NECAB2, PIWIL4, ANKS1B, NLGN2, GRIA4, TPTE2, RTF1, PTMS, KCNG2, SIRT3, RBFOX1, UNC13A, APLP2, OPA3, NOPCHAP1, PGM2L1, USP11, ZNF592, PPIP5K1, SLC25A16, GRIK5, ZNF653, WARS1, SLC6A15, MRPL42, AFG2B, GFOD2, UROS, REX1BD, CDKN3, LRRC4C, CHRNA3, GEMIN4, HLCS, R3HDM2, SHC2, OAT, KCNK15, LSM12, CELF6, FLYWCH1, ST8SIA5, PGS1, BRMS1L, CDH8, SNN, PDCD2L, AMFR, ACSL4, FZR1, ZBTB45, FAM110A, WNT5B, INSM1, ZW10, MMP17, AMER1, PSTK, ARMC6, MPZL3, CALM3, TUBA1B, PRSS8, DUSP5, GALR3, BOLA2, ZNF181, ZNF28, SUGT1, JPH3, ATF5, GDPGP1, PDZD4, ARK2N, PVALEF, TUBGCP2, FDX2, INSYN1, AMBRA1, C2CD5, NEUROD2, LYLDT1, SIX4, DCAF4, ADISSP, NOG, VSTM2L, ZFTA, BABAM1, KAT7, ULK3, RBFOX3, WDR24, ZMYM3, RASGRF1, OLFM4, TESMIN, CS, SLC39A9, RHBDL1, CACNA1F, LINGO3, GALK2, TLL2, TMSB15A, MEGF8, SPRYD4, PSMC4, PPP1R3F, NPIPB12, SHISAL1, HDHD2, AARS1, PRPF40B, KATNAL1, ABITRAM, BMS1, FAM24B, MAGEE1, DKK3, ATP2A3, CACNG5, ASB12, SIM2, TBC1D25, DTWD1, NR4A1, TRIM37, DKC1, P3H3, ZNF93, BEAN1, JAG2, TBC1D24, THNSL1, GABRG3, PLCB1, NOB1, VPS26B, YPEL4, SLC43A2, RPGRIP1L, KRT86, ZNF554, FSCN2, GNAZ, ZNF668, USP47, TRAF3, AMN, PLK5, LCTL, SEZ6, FBXW9, VWA8, FBXO31, PKD1, RBFOX2, MEAK7, MED26, SLC32A1, CSNK1D, JPH4, KCNAB3, TEDC2, DHPS, SLC23A2, NEURL1, RAP2A, SLC7A6, NOS2, BMP4, DDRGK1, SULT4A1, CBLN2, ARHGAP28, INO80C, GPRASP2, REXO5, DNM1L, RPUSD4, ZNF521, EEF1A2, ZNF430, SNPH, PDXP, GRIN2D, FBXL16, LYSMD2, DYRK1A, SKIDA1, LRRC4B, KITLG, DBP, SULF2, CASKIN1, VWCE, CFAP119, TTC19, ZDHHC5, GNRH2, TRO, SCN4A, CSNK2A2, CCDC47, PGRMC1, SMARCD1, DHRS11, XKR7, KDM2B, TMEM272, TSPAN7, MOCOS, SRXN1, BIRC2, NIP7, DCAF12L2, RANGRF, SHANK3, PANX1, BCR, KPNB1, YWHAB, CRTC1, HLF, PMM2, CACNA1A, DCTN5, CARM1, ZFR2, SFTPD, NALCN, DUSP8, BORCS5, CHODL, NECAB3, RHOF, KIF3B, ZNF48, BICDL1, N4BP1, INCENP, ACACA, G6PD, ZFP90, SOHLH2, NMT1, SLC16A8, RAD23A, ARNT2, ZER1, NTN4, FAM171A2, SENP8, C12orf43, TXNRD1, TAMALIN, AHNAK2, ACAD8, HAPLN4, PRRG3, MAP2K4, CACNG8, ADCYAP1, HAP1, TTC39C, XPNPEP1, HS6ST3, TOX3, TAOK3, USP35, SLC25A23, CRTAM, CHGA, RBFA, MICU1, ZNF615, IDS, NOMO3, LRRC36, CLP1, EIF5AL1, RAI2
Column: elife-70779-fig8-data2.xlsx-Raw_enrichment_results-Unnamed_574
Caption: of the adjusted p-value of each term. See also Figure 8—source data 1 and **Figure 8—source data 2**  Enrichment results of the genes in the consensus module (colored ‘turquoise’)

Genes (290): BCL7A, BEAN1, IGHMBP2, ZDHHC5, TMEM38A, INHBC, GPRASP3, CMTM4, RET, TRMT61A, FMNL1, CNMD, NKX1-2, CAMKK2, MLST8, STN1, TOMM34, PCSK1N, PRPH, NR4A1, TMEM185A, CALY, SESN3, USP27X, KITLG, LETMD1, TANGO6, NTN4, MICAL2, CDC50B, SLC32A1, TEDC1, FUT1, SPINDOC, ZNF714, HDHD2, ZNF181, DTWD1, SCML2, GCAT, SENP3, EDC4, PRRT2, BAIAP2L2, DNAAF9, CEMIP, C10orf88, CASKIN1, COMMD3, AMFR, SRPRA, KCNJ14, METTL22, CADM1, ATRX, TMEM59L, GIT1, ASB12, ZNF843, PARP6, ZNF468, ALOX12B, CDC25B, MAP1LC3A, ZNF626, PNPLA5, SIRPA, SLC2A11, DNMT3B, ACTR5, WDR24, NONO, NUDT21, ARHGDIA, ZNF546, LRRC10B, CACNG5, RTL6, CABYR, CCNA1, DGKH, GLB1L3, IKBKG, HSD11B2, CTIF, IPO5, LDAF1, CNFN, AAGAB, MFSD12, GNB3, PLEKHD1, TMOD2, TRPC5, MMD, STMN3, TBC1D3L, RASGRF1, SMG8, NOPCHAP1, FAM156A, NCAM2, ZFY, EIF5, GPR162, ZNF30, MCU, HLCS, POLD3, TBKBP1, ARK2C, PJA1, CENPV, CD99L2, FBXL14, CTU2, PSMD3, RIMS4, RBM20, LZTS3, OXGR1, ZNF473, TEX30, ANKRD54, JPH3, PTPRM, PRDM15, ADNP2, BORCS8, TXNDC11, NOTUM, ACLY, FHOD3, NARS2, PRKCG, GLB1L2, MAGEH1, LRRC37A3, ZNF689, CBLN1, PDE4A, CLP1, SLC39A6, MSANTD4, TM9SF3, TMEM245, KREMEN2, MINAR1, API5, AMN, RAB35, DNASE1L1, DKK3, ANKEF1, CHP2, FTO, NKRF, KLF16, ZNF41, UBE2G1, ATP7B, DMWD, FAIM2, TERF2, ITGA3, CACNG4, FOXRED2, TADA2A, NLK, ELAC2, GPR158, PDGFD, NPIPB12, KRAS, ULK1, ADAMTS8, ATCAY, MEIOC, PVALB, KANSL2, GRIA4, BLTP3B, MBOAT7, MOAP1, C12orf75, ARIH1, YARS2, KRT86, ZNF574, NUDT4, MADCAM1, RHOF, MAP1S, ZSWIM4, STOML1, RILP, NUDT14, CHST15, DGKE, YIPF2, ATG13, WDR25, CARMIL3, CREBL2, CDKN3, SCRT2, NETO1, ITPKA, HSDL1, CDS2, PPP2R1A, FBXL19, QPCTL, PSMD13, C20orf203, ASMT, PTGIS, NRSN2, HOMER3, BBC3, PYDC1, AMDHD1, SLC30A4, ADAM12, CILP2, HAPSTR1, TTC36, ZNF774, G6PC3, PRMT7, ALPK3, RPP25, GLS2, MPHOSPH8, TUBB4A, VAC14, NAPB, TBC1D24, GNG7, EXOSC6, DDX21, SHANK1, GCH1, ZC4H2, ZNF556, ECSIT, PIWIL4, ZFYVE1, DYRK1A, GLCE, ANXA11, BMAL1, SEC23A, TBC1D13, CABIN1, GLOD4, KLHL1, KRT81, FBXL16, USP10, SMARCA1, SLC27A2, SYT3, RSPO4, SPIN2B, SMNDC1, TIMP2, CBX8, NACC1, USP11, TNPO2, SUDS3, UBE2L5, RAB40B, ZFP91, INTS5, DDA1, MIP, JHY, UBE2I, TAF4B, LPIN2, KRTAP5-1, APBA2, FBXW9, NDRG4, FLYWCH1, SCO1, CKMT1B, GABRQ
Column: elife-70779-fig8-data2.xlsx-Raw_enrichment_results-Unnamed_575
Caption: of the adjusted p-value of each term. See also Figure 8—source data 1 and **Figure 8—source data 2**  Enrichment results of the genes in the consensus module (colored ‘turquoise’)

Genes (289): MPP1, PROSER3, KCNJ4, CDHR1, GDPD1, TM7SF3, RAPGEFL1, SLC25A42, TNFSF9, CRYM, PIP5K1C, BEGAIN, BTBD6, ZDHHC5, GTPBP3, GGT7, TCEAL1, SPATS2, SIRT4, ZNF69, SGSM1, MARS1, COPB1, KCTD13, COX10, FOXRED1, KPNA2, KCTD1, ATP6AP1, SCN4B, TENM4, PTGES3, CES3, KRT8, SEPTIN6, KCNC3, NUDT10, P3H3, CFAP119, THOP1, PGK1, SLC37A1, NPIPA9, EFNB2, BMP2, SPNS2, TBCD, APP, CA7, SIN3B, ABRAXAS2, BMAL1, MESP2, ABAT, TPCN2, FHOD3, GRIA4, KLHL26, ALG11, OGFOD1, FARSA, STK35, DNAJC5, ELK3, AKAP1, PSMD12, CACNB3, SP6, STX1B, CDKN2D, STS, AARS1, KLK10, NSDHL, GPR179, FXYD7, KBTBD3, KDM2B, PSMD7, ZNF14, SMPD3, MBOAT7, CSRNP2, CPNE6, SPRYD4, CYP1A1, ENTREP2, PSTK, CCDC86, GPR19, FBXL16, GOT2, RAC3, PKP3, CDKL5, GALR3, MBD1, PTF1A, PCDH8, SESN3, PDK2, ELFN2, SRRM4, PIGT, ATRN, HCN4, MINAR1, ZNF41, TRMT61A, MTHFD1, IFITM10, DEDD2, LRTM2, NUDT4, PPP1R16B, NIPA2, CORO6, ESRP2, OPCML, RBFOX3, TNPO2, MRM3, SNAP25, CBX4, NMRK2, TIMM29, RAP2A, GRIN2A, SCAMP5, CNTN5, HEATR3, YWHAB, B3GAT1, PNMA3, HCN2, HDHD2, NHSL2, HEMK2, NECAB3, SYT7, HSPH1, FRRS1L, ATP6V0C, ZNF610, BCL7A, MAZ, MAFG, MLST8, STARD5, ZCCHC18, SLC25A15, ZNF493, CTU2, KCNH4, CACNA1A, CACNA1H, UNKL, RCCD1, DOLK, HDAC5, TAF4B, BBIP1, LHB, HAS3, TMEM97, MSANTD4, PSPC1, GAD2, CCDC177, ZNF780B, MAPK6, B3GNT4, HSFX1, LENG9, PARVB, DDRGK1, FAM110A, DGKE, CELF4, FBXO34, SYNDIG1, PKP2, ACTR6, SLC16A8, ADAD2, DDX6, PJA1, TRIB3, RASGEF1A, EFTUD2, LTK, RACGAP1, NTN4, HROB, RAB12, NALF2, SHANK1, PRKACA, CSNK1G2, CARMIL2, SLC35A2, ADPRM, DYM, NUAK1, HES7, KPTN, IGSF5, GABPB1, AR, SYN1, ECD, MAP2K5, GSTO2, CLMP, PUS1, RTN4RL1, DYRK1A, DLG3, PCCA, PGP, CHRDL2, B4GALT5, DMWD, SLIT1, USP51, KLHL13, ZNF287, NUDT21, LBHD2, ZNF843, DMXL2, RUSF1, AMDHD1, ZC3H7A, CYTH2, OAT, PHLDB3, ZNF575, MAST3, INSYN2A, PRKCB, HSD17B12, CDT1, C12orf75, PTGR3, KRT81, TMEM74B, OCRL, GCH1, BTBD18, GSE1, CES5A, MYPOP, ZNF675, C2CD4C, CACNG5, ZNF845, MZT1, KIF23, CELF6, CKAP5, STRC, NUP50, DUSP14, LBHD1, ARNT2, DUSP5, UBR7, KREMEN2, NOB1, FBXO33, PKMYT1, RCOR2, GLB1L2, BAG5, HAPLN4, EPB41L3, MAP3K14, SPRN, COPS2, AP5S1, PNMA1, FXR2, AKAP11, CABIN1, USP5, KIFBP, ZNF57, GPR173
Column: elife-70779-fig8-data2.xlsx-Raw_enrichment_results-Unnamed_576
Caption: of the adjusted p-value of each term. See also Figure 8—source data 1 and **Figure 8—source data 2**  Enrichment results of the genes in the consensus module (colored ‘turquoise’)

Genes (287): WFDC1, IQSEC3, CD99L2, RAD23A, CACNA1C, KCTD1, KIF5A, ADAM12, UNC79, CIT, RAB3D, BMAL2, MAPK8IP3, STX1B, SGSH, CRIP2, TOX3, CTIF, KBTBD6, PTPRE, FRAT1, MYBBP1A, B3GLCT, RIC8B, WDHD1, ZNF239, NR2E3, RPS6KA6, PIK3R2, SMARCA1, XRRA1, PTPA, PLA2G15, PRC1, TPSB2, SHOC2, DLK1, BTBD2, SKA1, PNPO, KBTBD3, ADCYAP1, LETMD1, PDXP, WDR44, PGP, GNB3, BSCL2, LMTK3, ISM1, BTBD10, NUAK1, DAGLA, PJA1, PRNP, TOMM34, GNAO1, GNG13, ZNF512B, YPEL2, CHTF8, RWDD2B, DNAJC9, ZNF410, SORCS3, RHOF, NSF, ASB16, MYADML2, KCNJ4, ATP6V0A1, RTBDN, PKMYT1, CDH2, GDPGP1, MDGA2, CDH3, FRMPD4, LYSMD2, OTUB1, MCOLN1, NONO, KREMEN2, ZSWIM4, GRK3, CES4A, B3GALT5, UBQLN2, NMT1, ADGRL1, LENG9, THNSL1, CCDC144A, SHC2, CPNE7, GNPTAB, SOCS7, NPTN, PRRT2, TRPC6, ST3GAL2, CORO2B, NSMCE3, OGFOD1, SAMD14, PLCB1, BCL2L10, PARD6A, APMAP, CARM1, ZNF208, XPNPEP2, TRIM72, LRIT2, BRCC3, SKA3, CDKN1B, SUGT1, LMAN1L, EFNB3, EPB41L4B, VAMP2, MYPOP, EPX, YJEFN3, NAPA, GRAMD1B, VPS33A, ADAMTS5, CHST15, KLF5, ACP2, RALBP1, ARSG, SCRT2, B3GAT1, EIF3L, MAP1LC3A, BAG5, ARK2N, TLE5, RSL1D1, CCSER2, IPO5, RND1, TMC2, AASDHPPT, CACNG3, CD82, TMEM266, PNMA6A, GLG1, NUP50, VPS26B, LIG4, KLK7, ZNF28, PPP1R13B, MPZL3, WFDC2, ELK3, KIRREL2, PSMD12, GDI1, ZNF681, ZFP91, CDT1, KRT8, TMEM186, ZNF554, BTBD18, NLRP2, ELK1, ZMYM3, ANKRD26, MAP3K10, KRABD5, C20orf202, CITED1, MATK, MAGEL2, TLNRD1, AMDHD1, ENOX1, C19orf73, UNC13A, UPK2, MSANTD4, SARM1, DCAF11, TIRAP, IL34, TMEM74B, ADORA2A, IGFL4, CYP2E1, BICDL2, NF1, ARNT2, BBS4, CALCA, KIF21A, CDC25B, EFL1, FGF14, WIPF2, CRTC1, CBX4, PRPS1, KCNG2, SYT4, CIC, EEF2K, NCAN, NALF2, POLRMT, GATC, ZNF106, B3GNT4, ZNF575, SH3KBP1, SYTL2, PRIM1, PIM2, FASN, ARHGAP44, GDAP1L1, GSS, KCNH3, SLC27A2, SLC8A3, CKMT1A, DMXL2, NTN4, DHPS, ENO2, VSTM2B, KCNN4, EIF5, PKNOX1, FBXO31, TMUB2, ZBTB7A, TIMM22, PRPF19, NUDT11, PRDM15, LIPG, CDH8, CDK17, GALNT9, MYADM, RNPS1, RGS6, ANO1, GARIN5A, ARL2BP, POU6F1, DNAAF9, DOC2A, JOSD1, SPATA2, CELF4, AKAP1, TMEM200C, HK1, LRRC56, ZBTB25, GCAT, TOP1, UPK1A, RBM20, SGSM2, TAFA5, GLS2, RAB9B, SLC35F4, PNCK, HS3ST3B1, OCEL1, RRAD, IGLON5, NKX1-2, KRT18, PCDH20, CTSD, ATF7IP2
Column: elife-70779-fig8-data2.xlsx-Raw_enrichment_results-Unnamed_577
Caption: of the adjusted p-value of each term. See also Figure 8—source data 1 and **Figure 8—source data 2**  Enrichment results of the genes in the consensus module (colored ‘turquoise’)

Genes (284): CCNP, DCAF4, ABTB3, ZNF468, NTHL1, IGLON5, GSPT1, TEDC1, LIN52, DHX40, IRS2, FBXO34, CEMIP, INSC, ADRA2A, SENP8, PTPN3, ZFP1, ZNF180, MBOAT7, CSNK1D, MAP7D2, FLRT1, BCL7A, UBE2I, PAK5, ARMH4, CDR2, UTP4, FAIM2, AMFR, ZKSCAN2, NONO, NPHS1, RPGRIP1L, SUGP2, ZCCHC18, TDRD9, PEAK1, USP5, UCHL3, CRK, DNAAF2, AP3D1, BEAN1, FRAT2, CNMD, MRPS16, RLIM, SAMD10, RDH13, CCDC86, BICDL1, PPP1R13B, ARHGAP36, GABPB1, ACOT8, OR13A1, CDH2, CHD3, ALOX15, POLE, RANGRF, PTGES3, GTSE1, RETREG3, SPATA2L, ZSWIM9, ATRN, CDK17, PIP4K2C, BICDL2, LRRC57, PRDM15, ZFR2, VPS33A, TTPAL, SLC4A8, TFF3, NLRP2, LMNTD2, ABCA3, REXO5, ALG12, CDIPT, MADD, SLC23A2, ENTPD6, ARHGEF9, CBFA2T3, ASB6, MYO5B, RTL1, NALF2, KLHL42, INSYN1, NDUFAF5, ZFY, EBF3, SLC7A6, ARK2N, ABCD2, ZCCHC12, KRTAP5-9, PRR15L, SYCE1, ZNF77, CACNA1H, AKAP5, ABHD8, CPEB1, ZNF267, PALM3, TLCD3B, ZNF213, TTC9, ZNF711, ATP2B3, SPHK2, INSL3, CSRNP2, ARHGAP28, SLC1A6, UBL4A, NT5DC3, FTSJ1, VAPA, TMEM132A, FRY, GFOD2, PABPC1L2B, APAF1, SLC66A2, CDC6, SLC9A5, ZNF286A, KLHL1, CAMSAP3, KBTBD3, POLR2C, NPTXR, L1CAM, CALB2, CILP2, IPO4, SGCG, GNB5, NOVA2, B4GALT6, LRRC37B, MEAK7, NDN, EPOP, RBP5, FAM234B, TSPAN18, AASDHPPT, TRMT61A, SCN3B, SLC5A2, INSYN2A, SEZ6L, STARD5, TMEM74B, CREB3L3, BAIAP2L2, EBP, ABRAXAS2, VSTM2B, GPR158, CX3CL1, LEO1, PLD6, TMEM25, U2AF1, PIP4K2B, IER2, NEU3, ERC1, CPLX3, DNAL4, CHRNA7, RMI2, KBTBD7, KCNN4, RAD23A, ANKRD54, GUCY1A2, NOP56, TEX30, OTUD5, ASPDH, FAAH2, CCT8, DLGAP1, TTC9C, ST8SIA2, OAT, PKMYT1, GGT7, DCC, BBIP1, TBC1D16, PPP5C, PRRG3, SNCG, ELAC2, ELK3, ZNF382, GSPT2, TIMM29, MNT, PHLDA2, JPH3, ACSL4, ZFP91, UPB1, POLR3B, WFDC2, DENR, KCTD4, MASTL, CABP1, SORCS1, FGF22, PRPS2, TNPO2, IQSEC3, ZNF91, ZNF774, LIPG, NPTN, MMP24OS, BCAS4, TRIM37, ELAVL3, PTPRT, AMDHD1, ATXN7L3, PMM2, IL34, MAP3K14, SLC26A11, MAGED4B, C20orf202, FKBP11, MADCAM1, PBX4, ARK2C, ARSG, FGF14, COPB1, TMOD2, GCAT, WDR76, HYOU1, COG1, FEN1, KRT18, HAS1, SPRYD3, TACR2, FKBP4, ZNF668, RPRML, CELF5, PAFAH1B3, SSBP4, PDGFD, EPN3, RAC3, ASB2, EPX, CCSER2, ZNF473, ME3, THYN1, HAS3, CEP126, RUNDC3A, AP5S1, SDR9C7, C19orf12, SNPH
Column: elife-70779-fig8-data2.xlsx-Raw_enrichment_results-Unnamed_578
Caption: of the adjusted p-value of each term. See also Figure 8—source data 1 and **Figure 8—source data 2**  Enrichment results of the genes in the consensus module (colored ‘turquoise’)

Genes (285): AKAP8, RGS6, CPAP, ELL, CACNA1G, CLCN7, RDH13, ALKBH8, AMER1, GNAL, NIPA2, VWA8, SHOC2, DNASE1L1, INCENP, SNN, PALM, PABPC1L2A, PARP6, DACT1, PTPRM, KL, ACAD8, DMXL2, ACOT8, KLHDC2, CERK, ZNF653, UBE2I, ENO2, ZNF263, ADNP, ANKRD54, ECPAS, KLHL13, HTR2A, MMP15, TP53TG3D, RUNDC3A, CBX6, ARK2C, TEKT5, SLC37A1, XPNPEP1, CMTM4, PIP4K2B, PKD1, VPS35, RIOX1, RIC8A, CCNE1, CCDC144A, PGRMC1, HS3ST4, IGFBP6, MEX3B, GAD2, DENR, ARCN1, RIC8B, UNC119B, PDXK, NHSL2, G6PD, HSP90AA1, PCDH8, BAG5, JSRP1, MMP24, CHTF8, SHISA9, ZSWIM3, TLE6, JOSD1, LRRC4B, NUDT21, GABRQ, NLRP2, PTHLH, DBF4B, SPIRE2, NKX1-2, GLCE, GRK3, TCERG1L, TLNRD1, AP1S2, NSF, ARMC6, ZNF48, FAM174B, RBFA, TRIM69, CDS2, TRMT2B, RTBDN, PRDM4, SMPD3, SMARCA4, PRDM10, VSTM5, DACH1, SNCG, SNRPN, FTO, ARHGEF25, VTI1A, SPATA2L, DUS1L, KCNN1, UNC119, KCNC3, STIP1, KCNJ14, CLDN6, PANX2, KLHDC4, SLC2A13, RHOT1, MMP21, TDRD9, OR1F1, TBC1D8B, HCN2, RAP1GAP2, AP3B2, SGSH, NIP7, CARS1, SNPH, TIAM1, TMEM223, WDR7, SLC43A2, MYO5B, SLC35F4, SRSF6, SEZ6L2, MYO5A, ACVR1B, CDK17, SSTR2, RAB35, TOR1A, POLR2C, ADISSP, SLC16A8, SPTB, CCNF, HS3ST2, FZR1, DDA1, ANKRD24, TPBGL, GRIA4, CA11, ZP1, MMP24OS, LEO1, ZNF821, BLTP3B, TBC1D25, KCND1, EPS8L1, KRT17, LASP1, SPTBN4, WNT5B, ST8SIA5, MINK1, ZNF675, APAF1, CD276, ERC1, CEP170B, POLR3E, ZNF93, TCEA2, COX10, AASDHPPT, RNF43, AKAIN1, PRR19, ASPHD2, STOML1, GSG1, TEX30, MED9, ESRP2, MBD1, PGAM5, PBX4, C19orf12, ELK3, ULK3, YPEL2, PTRH2, PVR, ZNF223, GNRH2, WASHC2C, ZNF649, PKIG, PYGB, FAM241B, RNF121, CALCA, PRR36, GUCY1A2, ABCB9, SYNDIG1L, OTUB2, FADS6, POU6F1, ITFG2, ADAT1, NFE2L1, ANKEF1, RAB37, PALM3, TP53I11, LRRC36, PANK2, RUSF1, PNCK, CELF1, C16orf95, PPP3CB, PORCN, UNC45A, C11orf58, CLSTN3, TUBG1, MYH10, RAB18, RRP12, VPS11, NACC1, SYNE4, KCNAB3, MAGED1, B3GNT4, HSP90B1, ATCAY, GMPR2, LINGO1, NALF1, ADGRL1, HAUS2, PTPRE, LMO7, DLG3, CSTF2, PGBD4, CD6, ARF3, FOXK2, SPRYD3, TAC3, ZNF28, NPTX1, STK26, SIAE, PNMA8C, BCL2L10, ARHGEF7, RBBP9, FKBP1A, B4GALT6, RACGAP1, PPP5C, VAC14, CNKSR2, CCDC86, RASSF7, ZNF845, CTIF, ASXL3, PDGFD, KLLN, PRIM1, NPTXR, MRPL10, ZNF567, FAM156A
Column: elife-70779-fig8-data2.xlsx-Raw_enrichment_results-Unnamed_579
Caption: of the adjusted p-value of each term. See also Figure 8—source data 1 and **Figure 8—source data 2**  Enrichment results of the genes in the consensus module (colored ‘turquoise’)

Genes (283): UQCC1, MAPK6, SLC26A11, TBCD, TAMALIN, DDX6, RILP, FANCA, ZNF441, SLC4A8, EXOSC1, CFAP119, REX1BD, NOP9, GLT8D2, IGFBP6, SNAP25, ST8SIA5, GRIPAP1, CBX6, ANKRD26, UTP4, USP31, RPTOR, CDR2, KCTD13, RAB15, DDX24, ASIC1, TRIM37, AHNAK2, FRMPD3, KCTD2, RAI1, DNAJC25, GATD3, HS3ST3B1, GPR173, DUOX2, FAM156A, SPAG4, CELF6, ANKLE2, WNT10B, SBNO1, SNN, PANX1, PLA2G15, GDI1, CDC25B, APPBP2, GRIN2B, MAPRE2, TRMT6, ASPG, LINGO3, DAAM1, ZNF285, PPP2R2D, APAF1, ACOT4, HAP1, SMNDC1, ADGRL1, PKNOX1, ZSWIM3, KDM8, VPS33A, LASP1NB, ZNF839, KRABD5, TSHZ3, LIG4, NUDT15, MYG1, ASPDH, FASN, GPC3, KBTBD4, DENND6B, NAB2, SKA1, CFAP20, TUBG2, DCLRE1A, RCCD1, RCVRN, PIK3R2, DEAF1, HDHD2, CA10, INSC, ZNF528, KLF5, RDH13, ZMYM3, NBEA, PRPF19, ATP8A2, VPS35, GRIA4, ARMH4, ZNF468, ABCB9, SEC23B, ZNF335, NCR3LG1, IDH3A, ABTB3, WDR74, PANK1, UROS, TEDC2, WDR4, ZDHHC15, CAMKK1, KLHL34, TCF25, KIF23, DGKH, SIRT3, USP20, HUNK, ADNP2, GATC, AGAP4, POLRMT, PABPC1L2B, FUT1, STK35, PSMD7, INSYN1, ZNF681, TAC3, APLP2, MSANTD4, SLC12A6, AR, TLE5, ACTR6, CDT1, CCDC91, LTBP2, SIRPA, STEEP1, NXPH3, SNURF, LZTS3, GUCY1A2, EBF3, IKBKG, ZFP90, PNMA8C, ALDOC, TBC1D22A, FKBP1A, ALKBH8, LOC102724594, MYZAP, TMEM145, LTBP4, STIM1, MISP, TMEM200C, DHX40, MFSD12, CDK17, ZNF263, MPP7, DCAF4, SLC25A42, SYAP1, BAIAP2L2, FBXO31, PRDM11, ZNF829, WDR13, OGFOD1, BLTP3B, VWCE, TGFBR3L, MEX3B, MPPE1, LASP1, EIF3L, ZNF529, HSD11B2, AP1M1, GEMIN7, RBP5, NSDHL, LRRK2, COL13A1, CYTH2, RAB12, WSCD2, EFL1, KCNK15, KATNB1, FAM171A2, GINS1, PNMA8A, CDKL1, PDZD4, PHLPP2, ZNF682, PPP1R13B, MBD1, ST8SIA3, ABRAXAS2, BAIAP3, COG1, LYSMD4, TIMM8A, SLC16A2, PDE2A, KLHL1, PDPK1, INTS5, WNT5B, FBXL14, SPPL3, BICDL2, ALOX12B, MYADM, NRGN, LYSMD2, PITPNB, AKAP8, HOMER2, FAM219B, F7, GLB1L3, MYO5B, HS6ST2, RHBDL3, VAT1L, TIGD7, KCNK4, TMEM62, SCEL, TOX2, UNC13A, ZCCHC12, RRAD, TUBGCP5, DPAGT1, SP6, FADS6, KPNB1, EEF2, IER2, FLCN, NRIP2, ORC6, ISLR2, SYNGR3, ADAM11, TERF2, ADRA2A, SHD, PRNP, C17orf107, CAMK2G, MAST1, SYT3, MRTFB, KLHL35, NONO, KCNG1, ZC3H7A, EBP, PPP1R12C, ASXL3, SLC2A3, SPC24, KLLN, PGP, CBX7, GNB5, AMFR, SYT5, ELMOD1
Column: elife-70779-fig8-data2.xlsx-Raw_enrichment_results-Unnamed_580
Caption: of the adjusted p-value of each term. See also Figure 8—source data 1 and **Figure 8—source data 2**  Enrichment results of the genes in the consensus module (colored ‘turquoise’)

Genes (292): USB1, ATP9A, TBKBP1, ZNF569, PRKCG, NUP93, MEGF8, PTCHD1, ARMCX1, FNDC3A, SCAMP5, PKD1, GPC3, PLPPR3, CACNG8, MAP6, ADAMTS8, U2AF1, LRRC10B, RALBP1, BORCS8, BOLA2, CAMKK2, IQSEC2, JPH3, EARS2, FAM222B, TUBB3, PJA1, LRRC20, DOC2A, EPS8L2, GNG10, RRM1, SLC9A5, KCNB1, ZNF468, TBC1D25, GPR107, SYNGR1, AZU1, REPS2, C2CD2L, PGRMC1, MAGEE2, SLC12A5, GPHN, ZBTB7A, PRPS1, UNKL, LRRC49, NRIP1, GSPT1, ORC6, ISLR2, SMARCD1, CDK8, EFTUD2, RTL5, UCHL3, NR4A1, CSNK1D, MASTL, CLSTN3, NXPH4, FOXJ2, CATSPERZ, DENR, CENPN, ATP6V0D1, FGF22, LRTM2, ENDOV, ALOXE3, PNMA1, TEDC1, PANK2, ADAM12, MMS19, BMP2, AFG2B, SNAPC2, URB1, NHSL2, STAC2, MMP21, TCERG1L, GPRIN2, ANKRD27, TOM1L1, ZNF626, MBD1, INO80C, FAM180B, CYP1A1, FBXL14, PKNOX2, SPIRE2, ATP2A3, NDFIP2, SBF1, PPP4R4, AARS1, HOMER3, GPR83, XBP1, CALCOCO1, CACNA1A, YWHAB, LPCAT4, MPHOSPH8, BRCC3, PSMD13, BCAS3, PPP1R37, PABIR2, NAB2, ANKS1B, TMTC1, NIP7, PPHLN1, SERINC3, CHRM1, GNPTAB, NYNRIN, APPBP2, TBC1D24, TDRD9, ZNF726, PNPO, RAB3D, TMPRSS9, ZFYVE1, H4C16, ADPRHL1, DDX55, CFAP410, PABPC1L2A, KCTD2, TRUB1, DNASE1L1, KREMEN1, ARHGDIG, MIS18A, CSNK2A2, ST8SIA3, IRS2, DRG2, ESRRB, GID4, CALR, ARHGAP28, PKNOX1, BCL2L10, FSD1, DPYSL4, PSMD7, PVR, KCNJ11, TMEM132A, LBHD1, LIN7B, LRP3, DACT1, TMC2, JKAMP, MBD2, ISM1, APAF1, TFE3, ACTR6, DLGAP4, UPF3B, RBM12, DNAAF9, FBXL19, PPP1R12C, ZNF213, SLC16A8, MEIOC, RNPS1, CCDC120, NOL4, PDE4C, SART3, NEXMIF, CCNDBP1, ZNF567, SBNO1, FADS6, HS3ST2, PPP6R1, AMN, CABP1, SYT13, CACNB1, TRMT6, ARIH1, BTBD1, C11orf58, ACLY, ADCYAP1, PCSK1N, CDH3, CBX7, TSPYL2, TXNRD1, SLC24A3, BAIAP2, SLC37A4, VPS33B, AP3M1, CA4, LMTK3, ZNF878, JOSD1, MSANTD4, MZT1, TMEM179, DUSP5, TAFA5, AFG3L2, GNA11, UBL4A, GAS7, VTI1A, SYT5, TXNDC11, C17orf75, DYM, CBX5, ZNF267, CALM3, ALKBH8, ZNRF1, PRDM4, GLB1L2, NANP, NDN, WAC, HDHD2, MAPK6, ARMC7, KBTBD3, HDIP1, DDN, OR2C1, PTPRA, SPOP, IFIT1, ZG16B, GABRB3, MAP1S, AKAP11, MAB21L1, CCR10, TIGD7, ARPP19, KIF20B, KLK5, WIZ, LIPC, NUMBL, PNMA6A, NOP56, PDE1B, CAMTA2, ZNF66, MARCHF9, RHNO1, LRRC4B, PIP5K1C, C2CD4C, EFL1, SLC7A6, MED26, RPA1, TMSB15A, ZNF778, PARN, CPEB1, ARHGEF17, ATL1, NEDD4L, FIGNL2, DNAJA4, PNMA8B, TTC19, SLN, AKAP8, SLC35F2, NUDT21
Column: elife-70779-fig8-data2.xlsx-Raw_enrichment_results-Unnamed_581
Caption: of the adjusted p-value of each term. See also Figure 8—source data 1 and **Figure 8—source data 2**  Enrichment results of the genes in the consensus module (colored ‘turquoise’)

Genes (287): ANKRD2, METTL2A, ALG12, SYT15, DUT, SLC9A6, B3GAT1, TMEM179, STXBP6, ANKRD24, DLG3, KCTD2, TMEM229B, DSN1, ANO4, RNF34, TUNAR, G6PD, TCF25, MGAT3, RTN1, USP25, STRN4, CTXN1, VAMP2, CCNF, TDRD12, ARMC7, ELMOD1, TERF2, FLYWCH1, ZSCAN29, CTIF, NKRF, CAPRIN2, SLC17A7, NPIPB12, CORO1C, ZFP64, USP31, NOMO1, ZNF563, H2AJ, SLC39A6, INSYN2A, BBS4, TMLHE, OPCML, CARMIL2, RTN3, MED16, DRG2, TP53TG3D, CRABP1, ZNF829, MYZAP, RAB40B, WASF3, CCDC120, KRT86, SUMO3, ZNF793, FGD1, PIM2, UNC119B, SPOCK2, ZNF263, VAPA, ZDHHC15, OCEL1, CD6, NCS1, FLOT2, RBM20, CMIP, ZNRF1, KCNN1, PRICKLE1, EGLN2, STX1B, SKA1, GPI, CITED1, TRO, FBXO22, CFAP61, EID3, ST8SIA3, ENOX1, WDR45, ESRRA, ZNF503, HLF, FAM90A1, U2AF1, RTN4RL1, CELF5, SHC2, NMT1, DGAT2, KBTBD3, UBE2G1, KLF5, GJD2, MAP2K4, ATRN, MAPK8IP2, SYT5, GSPT1, KLHDC4, BCL2L10, EPS15L1, NCR3LG1, RASL10A, DAAM1, SYT7, CPLX3, HINFP, TANGO6, PPP1R1A, PALM, IL11, GNB5, UBFD1, MCTS2, RIOX1, CBX5, SSBP4, SV2B, RAB18, ATRNL1, NCAN, SYNGR1, BRSK1, ALKBH5, SHISA9, PARD6A, CACNA1C, FAM168A, HDIP1, PKP3, STT3A, PDK3, C19orf12, APPBP2, ADAM12, PCSK1N, SLC35C1, KCNB1, NKPD1, WIZ, CALM3, RORA, TSC22D3, NIPA2, AASDHPPT, PDXDC1, GINS3, ABCB9, DLGAP4, PPP2R2D, MTCL1, LRRN4CL, RAD23A, ZNF174, ZNF430, PABPC1L2B, OGFOD1, GRP, LIPG, GABRA5, C1QTNF4, URB1, TASP1, SEH1L, LPIN2, GNG7, DCLRE1A, CYP27B1, FAM117A, LRRC36, IRF2BPL, NEDD4L, GATD1, VAC14, SULT2B1, PDXK, UBE2Z, SUGP2, PABIR2, ACTR6, MATK, PSMD11, TMEM255A, KCNH4, SENP8, KLK10, NXPH4, PNMA6F, NHS, CEP170B, LMO7, MAPK3, CACNG8, KCNS1, ARHGEF7, PKIG, PGAP6, DNAL4, PTPRA, MAPRE2, ZNF845, DCUN1D2, PHF20, LBHD2, ARMCX5, AKAP8, CLCN7, PLPPR2, GNRH2, CNTNAP1, SLC35F2, ZNF410, MRPL10, BCAS4, SLITRK5, DDX10, R3HDM2, MMP15, MAGEE1, HAS1, RNF24, RNF157, AVP, HTR7, NT5DC3, NETO2, ZSCAN2, UBXN6, ARL2BP, SNRPN, LETMD1, CDADC1, DEF8, PHLDB3, NIN, IFNAR1, CCDC92, CYP1A1, STK32C, UBL4A, SESN3, MBOAT7, CENPV, NPTX1, RHEBL1, NAP1L2, TMEM184B, FHIP1B, AP3B2, PVALEF, CPEB1, ZFP3, TMX4, ATP6V0C, DCLK1, PANK1, FBXL20, RAB26, ADAM11, ANKS1B, CCDC7, ABCC8, GEMIN7, ZFP90, ZFP1, TSPAN9, VPS11, SLC2A14, TAMALIN, UGCG, PDE1B, WSCD2, CPNE7, ARMCX3, PSPC1, LRTM2
Column: elife-70779-fig8-data2.xlsx-Raw_enrichment_results-Unnamed_582
Caption: of the adjusted p-value of each term. See also Figure 8—source data 1 and **Figure 8—source data 2**  Enrichment results of the genes in the consensus module (colored ‘turquoise’)

Genes (291): TCP10L, C2CD2L, CHTF8, GFOD2, GABRB3, CHRNA5, MAGEH1, GATD3, VPS26B, CALB2, C11orf87, KIF11, MOCOS, ZNF597, PDXDC1, TMEM266, GNPTAB, KREMEN2, PABPC1L2A, PRSS8, ELAVL3, SKA3, KPNA3, DCT, CTU2, SPPL3, PBX4, JKAMP, C14orf132, CYP24A1, VAT1L, HMCN2, BSCL2, PGAP3, SERP2, RPS6KA4, PUS7L, CCDC144A, NPTXR, ZNF181, LZTS3, ALKBH5, BLTP3B, NACC1, ZNF540, ZNF610, BLOC1S3, PIM2, INHBE, ARMC6, NUP88, MYO5A, CASKIN1, CUL2, NOG, RAB40C, DENND5B, ACOT4, MESP1, FAM219B, TUBGCP4, ANO4, TUBA1B, FKBP4, AASDHPPT, DDX10, KDM2B, RIMS4, HOMER2, ELL, ZFP64, GAS6, DPYSL4, SYS1, CHIC1, ELAVL1, UPF3B, POLR2C, LMAN1L, SHANK3, ACBD4, MIEF1, LMO7, ZNF575, CACNA1C, BBIP1, APBA2, KCNJ4, TRIM9, ATRNL1, TPM1, SUSD1, TEDC2, DCC, EXOC3L2, SCARB1, R3HDM2, PRKCB, TUBB3, ESYT1, RTL8B, GLT8D2, PTGIS, MTRFR, GUCY1A2, THOP1, KCNC1, PWWP2B, MACROD2, ATP6V0A1, RRN3, GRIA3, MYADM, ZNF585A, CDK5R1, TLK2, GGA3, SHD, AP3B2, NDEL1, LRRC56, MICU1, ADRA1D, CCKBR, FZR1, SLN, ARHGAP44, SLC25A17, PTPN20, PDK2, GNB5, NONO, DNAJC28, ARHGDIA, PLEKHA5, ARG2, SOX1, M6PR, INSM1, MAZ, ZFP92, MBOAT7, ITFG1, TNPO2, ZNF628, SPATA2L, MRTFB, LIPG, NR4A1, INSYN2A, RTN4RL2, DACT3, CYGB, DBNDD1, THOC5, SP6, GRP, TUBGCP5, UBE2S, ZNF689, RPTOR, FAAP24, SVOP, ZFTA, SHISA9, LANCL3, EARS2, GOT2, ALDH1A2, NMT1, DSN1, PDPK1, ANKEF1, PLPPR3, MAGIX, AP1M1, CELF6, ADISSP, KIF20B, TEX29, ADARB1, CORO1C, HCN4, PRMT8, GFRA1, NIPSNAP1, MED26, NLRC3, KRT81, KCNMA1, MAGED2, B9D2, RAB6A, NCAM2, PTPRE, BAG5, ATRX, CIPC, PARD6A, SLC2A3, VWCE, CPT1C, TPX2, SEMA6B, CEP170B, MAST3, INO80C, TMSB15A, CRY2, PTGES3L, NOPCHAP1, LENG9, NOVA1, WAC, RNMT, COPS2, NOB1, SPOP, MGAT3, ADAT1, OTUD5, SPNS2, ATP23, WNT11, RPS6KA6, SIX4, HYLS1, GPR12, IQSEC3, SPRED1, NEDD4L, RNF41, PLCB1, NETO2, PDXK, GNRH2, MOV10L1, SLC16A2, CSNK2A2, CX3CL1, CEND1, SOHLH2, HSD11B2, HCN2, MAPK8IP3, MORN4, ST8SIA2, NMRK2, TVP23B, RALBP1, POU6F1, ABCG4, UBOX5, ACSL4, FKRP, KISS1R, SPRY3, PDE1B, R3HDM4, DAGLA, ADCYAP1, CNTN5, ZNF714, RNF152, IL11, DHRS13, LIN52, GNAL, DLGAP4, JPT1, SGSM2, JAG2, IGLON5, DBP, PSMD3, SCML2, RAB9B, KCNJ11, CCNE1, PPP1R1A, ZNF493, DKC1, BABAM1, CDH13, TIGD7, CDH3, MYCBP2, SRC, ARHGAP28, VPS35, FHL1
Column: elife-70779-fig8-data2.xlsx-Raw_enrichment_results-Unnamed_583
Caption: of the adjusted p-value of each term. See also Figure 8—source data 1 and **Figure 8—source data 2**  Enrichment results of the genes in the consensus module (colored ‘turquoise’)

Paper: PMC9005191 (part 60 of 167)
